Gene lists read by software from the paper's tables and supplementary files (Rummagene). Names were converted to human gene symbols, whatever the organism studied; row order is not kept.

Genes (8): RPS13, RPS15, RPS16, RPS17, RPS18, RPS19, RPS20, RPS21
Column: 12874_2024_2386_MOESM2_ESM.pdf-1-S12

Paper: PMC11523832
